Gene lists read by software from the paper's tables and supplementary files (Rummagene). Names were converted to human gene symbols, whatever the organism studied; row order is not kept.

Genes (590): ABCA10 ABCA5 ABCA6 ABCA9 ABCC8 ACBD7 ADAMTS1 ADAMTS19 ADCYAP1 ADRA2A AGTR1 AKAIN1 ALKAL2 AMDHD1 AMPD3 ANKRD29 ANLN ANP32B ANXA5 ANXA7 APOLD1 ARC ARFGEF3 ARHGAP10 ARHGAP11A ARHGAP36 ARHGEF5 ASF1B ASPM ATAD2 ATAD5 ATP1B1 ATP2B4 AURKA AURKB B3GALT5 B3GNT2 B3GNT7 B4GAT1 BCAN BEND6 BHLHE41 BHMT BHMT2 BIRC5 BLM BLVRB BMPER BRCA2 BRIP1 BTG2 BUB1 BUB1B C11orf87 C11orf96 C14orf93 C17orf58 C18orf54 C1orf53 C21orf58 C2orf66 CACNA1D CACNB2 CACNG3 CALB1 CALCA CALY CAMK2A CBX2 CCDC15 CCDC150 CCDC200 CCN1 CCNB1 CCNB2 CD9 CDC20 CDC25A CDC25C CDC45 CDC6 CDCA2 CDCA4 CDCA5 CDCA7 CDCA7L CDCA8 CDH18 CDHR1 CDHR3 CDK1 CDK2 CDK5RAP2 CDT1 CEBPB CEBPD CENPE CENPF CENPH CENPI CENPK CENPM CENPO CENPQ CENPU CEP128 CEP131 CEP135 CEP152 CEP55 CEP72 CFAP221 CFAP61 CFAP69 CFAP70 CHAF1A CHAF1B CHEK1 CHEK2 CHPF CHRM1 CHTF18 CIMIP6 CIP2A CIT CITED2 CKAP2L CLSPN CLU COBL CPAP CPEB1 CPEB4 CPNE6 CR1 CRABP1 CREG2 CRH CSRNP1 CYP27A1 CYP3A5 CYP46A1 DAB1 DCT DDIAS DDIT3 DDX11 DEPDC1 DEPDC1B DGKK DIAPH3 DIRAS3 DKK3 DLGAP5 DMC1 DMGDH DNA2 DNAAF11 DNMT1 DOCK3 DPYS DSCC1 DTL DUSP1 DUSP3 DUSP5 DYNC1I1 DYNC2I2 DYNLT3 DYRK4 E2F1 E2F2 E2F7 E2F8 ECT2 EGR1 EGR3 EHD3 EIF4E1B ELL2 EME1 EML6 EPB41L3 EPDR1 EPHA8 ESCO2 ESPL1 ETV5 EXO1 EZH2 F10 F3 FAM110A FAM111B FAM114A1 FAM131C FAM47E-STBD1 FANCA FANCB FANCD2 FANCI FBLN1 FBXO2 FBXO43 FBXO5 FCHO1 FCMR FOS FOSB FOSL2 FOXM1 FOXN4 FYB1 GABARAPL1 GABRQ GAL3ST4 GALR1 GCLM GDF10 GEM GIMAP7 GINS1 GINS2 GJC1 GMNN GNG12 GPC2 GPC5 GPR161 GPR61 GRIA3 GRM7 GTSE1 H1-2 H1-3 H1-5 H2AC11 H2BC11 H3C12 H3C2 HAP1 HAUS8 HBEGF HELLS HJURP HMCN2 HMGB2 HMMR HPCAL4 HR HRH1 HROB HS3ST2 HS6ST3 HSPA12A HTATIP2 IDS IGF2BP1 IGF2BP3 IGIP IGSF10 IGSF21 IGSF5 IGSF9 IKZF3 IL13RA1 IL13RA2 IL36R INCENP INSYN2A IP6K3 IQGAP3 ISCU ITPRIPL1 JDP2 JUNB KCNA2 KCNH4 KCNH5 KCNK9 KIAA0319 KIF11 KIF14 KIF15 KIF18A KIF18B KIF20A KIF20B KIF23 KIF24 KIF2C KIF4A KIFC1 KLF4 KLF6 KLF9 KLHL5 KNL1 KNTC1 KY LAMA3 LGI1 LGI2 LGI3 LIG1 LILRB5 LIN9 LMNB1 LMNB2 LNX1 LONRF2 LONRF3 LRR1 LRRC73 LURAP1L MAD2L1 MAMLD1 MAP1A MAP1LC3B MC4R MCM10 MCM2 MCM3 MCM5 MCM6 MCM8 MELK METRNL MGARP MIS18BP1 MISP3 MKI67 MLPH MMS22L MND1 MYB MYBL1 MYBL2 MYH6 MYL4 MYLK2 NAP1L2 NASP NAV3 NCAPD2 NCAPG NCAPG2 NCAPH NDC1 NDC80 NDE1 NDNF NEIL3 NEK2 NGEF NPAS4 NPHP1 NPIPB9 NPTX1 NR4A1 NR4A2 NR4A3 NRIP3 NUF2 NUSAP1 OIP5 ORC6 OXR1 PACSIN1 PAM PAMR1 PAPPA PARPBP PAX5 PBK PCLAF PCSK1 PCSK6 PDE8B PER1 PHF24 PHYHIP PID1 PIF1 PIMREG PIRT PKIB PKMYT1 PLA2R1 PLAAT1 PLAAT3 PLAT PLEKHN1 PLK4 PMP22 POLD1 POLE POLE2 POLQ PON2 PPARGC1B PPM1D PPP1R17 PRC1 PROC PROKR1 PRR11 PRUNE2 PTGES PTGFR PTPRM PTTG1 QPCT RACGAP1 RAD51 RAD51AP1 RAD54B RAD54L RASD1 RASD2 RBL1 RCOR2 RDM1 RECQL4 RELN RERGL RFC2 RFC3 RFWD3 RGS6 RHBG RIBC2 RMI2 RRM2 RTKN2 RUMY2 RUMY4 RXRG S100A6 S100B SACK1D SAPCD2 SARAF SBK1 SCG2 SCPEP1 SDSL SELENOM SELL SERPINB9 SGO1 SH2D6 SHCBP1 SHISA4 SIGLEC10 SKA1 SKA2 SKA3 SLC18A2 SLC24A2 SLC35F3 SLC44A3 SLC5A7 SLC6A12 SLC6A17 SLC6A7 SLC7A11 SLCO1C1 SMARCA4 SMC1A SMC4 SMIM10 SMIM10L2A SMIM10L2B SMIM29 SMPX SNCG SORBS3 SPAG5 SPATA20 SPATS1 SPC24 SPC25 SPHKAP SPOCK2 SPR SPRY4 SQSTM1 SRPK3 STEAP3 STIL STX3 SV2B SYNE2 SYNJ2 SYNPR TAC3 TACC3 TANC1 TCF19 TEDC2 TENT5A TEX15 TGFBR3L THSD4 TIAM1 TICRR TIMELESS TK1 TMEFF2 TMEM176A TMEM176B TMEM200C TMEM232 TMEM255A TMEM54 TMIGD2 TMPO TMSB15A TNF TNFRSF12A TNFRSF13C TNRC18 TONSL TOP2A TOPBP1 TP53INP2 TPPP3 TPRG1L TPX2 TRAIP TRIP13 TROAP TRPM3 TRPV2 TTK TUBA4A TYMS UBE2C UBE2L5 UBE2T UCN3 UHRF1 UPP1 UPP2 UTS2 VIP VRK1 VSTM4 VWA5B2 WDHD1 WDR62 WDR76 WFDC1 WNT9A WSCD2 XKR5 XRCC2 XRCC3 YJU2 ZBTB12 ZBTB16 ZCCHC12 ZFP36 ZGRF1 ZNF107 ZNF114 ZNF124 ZNF180 ZNF257 ZNF365 ZNF366 ZNF367 ZNF43 ZNF483 ZNF486 ZNF492 ZNF519 ZNF560 ZNF66 ZNF724 ZNF726 ZNF730 ZNF732 ZNF738 ZNF85 ZNF90 ZNF93 ZWILCH ZWINT
Column: Table1.xlsx-Table_S3_gene_sets-gene_id; Table1.xlsx-Table_S3_gene_sets-ensembl_id_clean

Genes (598): ABCA10 ABCA5 ABCA6 ABCA9 ABCC8 ACBD7 ADAMTS1 ADAMTS19 ADCYAP1 ADRA2A AGTR1 AKAIN1 ALKAL2 AMDHD1 AMPD3 ANKRD29 ANLN ANP32B ANXA5 ANXA7 APOLD1 ARC ARFGEF3 ARHGAP10 ARHGAP11A ARHGAP36 ARHGEF5 ASF1B ASPM ATAD2 ATAD5 ATP1B1 ATP2B4 AURKA AURKB B3GALT5 B3GNT2 B3GNT7 B4GAT1 BCAN BEND6 BHLHE41 BHMT BHMT2 BIRC5 BLM BLVRB BMPER BRCA2 BRIP1 BTG2 BUB1 BUB1B C11orf87 C11orf96 C14orf93 C17orf58 C18orf54 C1orf53 C21orf58 C2orf66 C4orf36 CACNA1D CACNB2 CACNG3 CALB1 CALCA CALY CAMK2A CAST CBX2 CCDC15 CCDC150 CCDC200 CCN1 CCNB1 CCNB2 CD9 CDC20 CDC25A CDC25C CDC45 CDC6 CDCA2 CDCA4 CDCA5 CDCA7 CDCA7L CDCA8 CDH18 CDHR1 CDHR3 CDK1 CDK2 CDK5RAP2 CDT1 CEBPB CEBPD CENPE CENPF CENPH CENPI CENPK CENPM CENPO CENPQ CENPU CEP128 CEP131 CEP135 CEP152 CEP55 CEP72 CFAP221 CFAP61 CFAP69 CFAP70 CHAF1A CHAF1B CHEK1 CHEK2 CHPF CHRM1 CHTF18 CIMIP6 CIP2A CIT CITED2 CKAP2L CLSPN CLU COBL CPAP CPEB1 CPEB4 CPNE6 CR1 CRABP1 CREG2 CRH CSRNP1 CYP27A1 CYP3A5 CYP46A1 DAB1 DCT DDIAS DDIT3 DDX11 DEPDC1 DEPDC1B DGKK DIAPH3 DIRAS3 DKK3 DLGAP5 DMC1 DMGDH DNA2 DNAAF11 DNMT1 DOCK3 DPYS DSCC1 DTL DUSP1 DUSP3 DUSP5 DYNC1I1 DYNC2I2 DYNLT3 DYRK4 E2F1 E2F2 E2F7 E2F8 ECT2 EGR1 EGR3 EHD3 EIF4E1B ELL2 EME1 EML6 EPB41L3 EPDR1 EPHA8 ESCO2 ESPL1 ETV5 EXO1 EZH2 F10 F3 FAM110A FAM111B FAM114A1 FAM131C FAM47E-STBD1 FANCA FANCB FANCD2 FANCI FBLN1 FBXO2 FBXO43 FBXO5 FCHO1 FCMR FOS FOSB FOSL2 FOXM1 FOXN4 FYB1 GABARAPL1 GABRQ GAL3ST4 GALR1 GCLM GDF10 GEM GIMAP7 GINS1 GINS2 GJC1 GMNN GNG12 GPC2 GPC5 GPR161 GPR61 GRIA3 GRM7 GTSE1 H1-2 H1-3 H1-5 H2AC11 H2BC11 H3C12 H3C2 HAP1 HAUS8 HBEGF HELLS HJURP HMCN2 HMGB2 HMMR HPCAL4 HR HRH1 HROB HS3ST2 HS6ST3 HSPA12A HTATIP2 IDS IGF2BP1 IGF2BP3 IGIP IGSF10 IGSF21 IGSF5 IGSF9 IKZF3 IL13RA1 IL13RA2 IL36R INCENP INSYN2A IP6K3 IQGAP3 ISCU ITPRIPL1 JDP2 JUNB KCNA2 KCNH4 KCNH5 KCNK9 KIAA0319 KIF11 KIF14 KIF15 KIF18A KIF18B KIF20A KIF20B KIF23 KIF24 KIF2C KIF4A KIFC1 KLF4 KLF6 KLF9 KLHL5 KNL1 KNTC1 KY LAMA3 LGI1 LGI2 LGI3 LIG1 LILRB5 LIN9 LMNB1 LMNB2 LNX1 LONRF2 LONRF3 LRR1 LRRC73 LURAP1L MAD2L1 MAMLD1 MAP1A MAP1LC3B MC4R MCM10 MCM2 MCM3 MCM5 MCM6 MCM8 MELK METRNL MGARP MIS18BP1 MISP3 MKI67 MLPH MMS22L MND1 MT-ATP6 MT-CO3 MT-CYB MYB MYBL1 MYBL2 MYH6 MYL4 MYLK2 NAP1L2 NASP NAV3 NCAPD2 NCAPG NCAPG2 NCAPH NDC1 NDC80 NDE1 NDNF NEIL3 NEK2 NGEF NPAS4 NPHP1 NPIPB9 NPTX1 NR4A1 NR4A2 NR4A3 NRIP3 NUF2 NUSAP1 OIP5 ORC6 OXR1 PACSIN1 PAK6 PAM PAMR1 PAPPA PARPBP PAX5 PBK PCLAF PCSK1 PCSK6 PDE8B PER1 PHF24 PHYHIP PID1 PIF1 PIMREG PIRT PKIB PKMYT1 PLA2R1 PLAAT1 PLAAT3 PLAT PLEKHN1 PLK4 PMP22 POLA2 POLD1 POLE POLE2 POLQ PON2 PPARGC1B PPM1D PPP1R17 PRC1 PROC PROKR1 PRR11 PRUNE2 PTGES PTGFR PTPRM PTTG1 QPCT RACGAP1 RAD51 RAD51AP1 RAD54B RAD54L RASD1 RASD2 RBL1 RCOR2 RDM1 RECQL4 RELN RERGL RFC2 RFC3 RFWD3 RGS6 RHBG RIBC2 RMI2 RRM2 RTKN2 RUMY2 RUMY4 RXRG S100A6 S100B SACK1D SAPCD2 SARAF SBK1 SCG2 SCPEP1 SDSL SEC16B SELENOM SELL SERPINB9 SGO1 SH2D6 SHCBP1 SHISA4 SIGLEC10 SKA1 SKA2 SKA3 SLC18A2 SLC24A2 SLC35F3 SLC44A3 SLC5A7 SLC6A12 SLC6A17 SLC6A7 SLC7A11 SLCO1C1 SMARCA4 SMC1A SMC4 SMIM10 SMIM10L2A SMIM10L2B SMIM29 SMPX SNCG SORBS3 SPAG5 SPATA20 SPATS1 SPC24 SPC25 SPHKAP SPOCK2 SPR SPRY4 SQSTM1 SRPK3 STEAP3 STIL STX3 SV2B SYNE2 SYNJ2 SYNPR TAC3 TACC3 TANC1 TCF19 TEDC2 TENT5A TEX15 TGFBR3L THSD4 TIAM1 TICRR TIMELESS TK1 TMEFF2 TMEM176A TMEM176B TMEM200C TMEM232 TMEM255A TMEM54 TMIGD2 TMPO TMSB15A TNF TNFRSF12A TNFRSF13C TNRC18 TONSL TOP2A TOPBP1 TP53INP2 TPPP3 TPRG1L TPX2 TRAIP TRIP13 TROAP TRPM3 TRPV2 TTK TUBA4A TYMS UBE2C UBE2L5 UBE2T UCN3 UHRF1 UPP1 UPP2 UTS2 VIP VRK1 VSTM4 VWA5B2 WDHD1 WDR62 WDR76 WFDC1 WNT9A WSCD2 XKR5 XRCC2 XRCC3 YJU2 ZBTB12 ZBTB16 ZCCHC12 ZFP36 ZGRF1 ZNF107 ZNF114 ZNF124 ZNF180 ZNF257 ZNF365 ZNF366 ZNF367 ZNF43 ZNF483 ZNF486 ZNF492 ZNF519 ZNF560 ZNF66 ZNF724 ZNF726 ZNF730 ZNF732 ZNF738 ZNF85 ZNF90 ZNF93 ZWILCH ZWINT
Column: Table1.xlsx-Table_S3_gene_sets-SYMBOL

Genes (30): AURKB BIRC5 CCNB1 CCNB2 CDC45 CDC6 CDK1 CENPF CHAF1A DNMT1 E2F1 E2F2 HELLS KIF11 KIF18B LIG1 MCM10 MCM2 MCM3 MCM4 MCM5 MCM6 MCM7 MKI67 PCNA POLD1 SKA2 TIMELESS TOP2A UHRF1
Column: Table1.xlsx-Table_S4_Cox_results-SYMBOL

Paper: PMC13671919
